Paper: PMC4859537
Gene lists read by software from the paper's tables and supplementary files (Rummagene). Names were converted to human gene symbols, whatever the organism studied; row order is not kept.

Column: ppat.1005603.s014.xlsx-Sheet1-siRNA
Caption: in the original screen were not significantly different from controls in the ΔactA screen (**S2 Table**)  actA screen.(XLSX)  Click here for additional data file
Genes (84): PIK3C3, NPC1, MTMR2, VPS4B, GBF1, ACTN1, MYO1E, ALDOA, NCK1, MAP1LC3A, ANKFY1, GLRX3, TSG101, RAB11B, RAB1B, COPB2, FGFR1, CCNA2, SMURF2, PXN, NEDD4L, STX16, CDC42, BUB3, CAPZA2, STRN3, SMURF1, CLTC, PPP3CA, RAC2, RAB21, DNM2, RHOA, RACGAP1, CLDN5, VCP, DYNC1H1, SLC40A1, RAB8A, PARD3, CDH5, SF3A1, TJP1, ATG5, RAB5B, YKT6, GJA4, DIAPH2, PTK2, VPS4A, GDI1, CTNNA1, ITGB1, COPB1, PFN1, DIAPH1, NCK2, SYT7, WEE1, MYH9, MARVELD2, VASP, RRM2, DSP, SF3B2, GJA1, USP36, CHMP4B, CAVIN1, ACTR2, STX5, MYO9A, RAB11A, DYNC2H1, MYO1C, VCL, VAMP2, KMT2C, RAB5C, CAPZA1, CAV1, CAV2, HK1, PAK1

Column: ppat.1005603.s013.xls-Sheet1-Gene_Name
Caption: vitro diced pools of siRNAs were generated, each targeting a distinct gene of interest (**S1 Table**)  siRNAs in the screening library generated from in vitro dicing.(XLS)  Click here for additional data file
Genes (153): DIAPH2, SUMO2, CCNE1, RAB5A, ITGB1, RAB2B, MYO5A, COPB1, SMU1, CCNA2, CFL1, SYT7, STRN3, BCL2, CHMP4B, PLS3, RAB34, RAB11A, RAB8A, NEDD4L, RAB35, SF3A1, SLC2A1, MYO1C, CDC42, RAP1A, ANKFY1, MTMR6, RAB1B, CAV2, STX16, MAP4K4, ECT2, SF3B2, RAB5C, NOD1, TRAPPC2, CLDN5, RAB4B, VPS4B, CORO1B, RAB10, MSN, FGFR1, PGLYRP1, NCK2, GBF1, NPC1, MGLL, INPP5A, SMURF2, PARD3, PTEN, NOD2, KIF11, MYO9A, ACTN1, SPTLC2, CDC20, TRAPPC4, ATP6V1H, TSG101, RAB11B, DYNC1H1, RAB7B, CSNK1A1, SPTLC1, SMURF1, PIK3C3, ROCK1, ZNF585A, ALDOA, CSNK2B, BUB3, YKT6, RHOA, STX1A, RAB21, TJP1, MARVELD2, RAN, CAVIN1, SQSTM1, MAP1LC3A, MYO1E, PXN, CCND1, MYO6, ATG5, PPP3CA, VIM, CDH5, PPP1CC, CLTC, SLC40A1, RRM2, CAPZA2, VASP, MBTPS1, NFKB1, NCK1, RAB4A, MYH9, VAMP2, WEE1, CDC25A, RACGAP1, CAV1, PTK2, COPB2, INPP5B, HNRNPF, VCP, CORO7, DYNC2H1, PAK1, SLC2A8, PFN1, RAB2A, CDC27, RAC2, VPS4A, JUP, VCL, MTMR2, CTNNA1, DSP, NEDD4, HMGCR, PPP2CA, KMT2C, CAPZA1, CORO2B, DNM2, STX5, SCD, USP36, UBE2N, GJA4, PARD6G, HK1, PGLYRP4, WAS, DIAPH1, TPI1, GLRX3, ACTR2, GDI1, BAX, GJA1, CTTN, DLG1, RAB5B
